Source: Rummagene, which extracts columns of genes from supplementary tables. Genes are given as human symbols even where the study used another organism, and not in the table's order.

Genes (6): ANGPTL4, APOE, CD36, GK, PPARG, SORBS1
Column: jcm-11-07285.pdf-1-Gene_Symbol

Genes (10): APOC3, CYP7A1, EP300, HELZ2, MMP9, PCK2, PPARGC1B, SLC22A5, SLC27A1, SLC27A6
Column: jcm-11-07285.pdf-4-Gene_Symbol

Paper: PMC9786670
